Paper: PMC5386337
Source: Rummagene, which extracts columns of genes from supplementary tables. Genes are given as human symbols even where the study used another organism, and not in the table's order.

Column: bcj20173x8.xlsx-Covered-Gene; bcj20173x12.xlsx-MutDensity_SNVsInDels-Suppl_Tab_6_Mutation_density_of_SNVs_and_InDels_calculated_per_Mb_for_each_gene
Caption: Click here for additional data file
Genes (307): ABCA5 ABL1 ACP2 ADCY6 AFF1 AKAP3 AKAP8 AKT1 ALK ALOX15B ANK3 ANKHD1 ANKRD11 ANXA11 APC ARMCX4 ASPM ATP6V1B1 ATRN ATXN1 BAG6 BANP BAP1 BCL11B BCLAF1 BCOR BCORL1 BICD2 BIN1 BLM BNC1 BPIFC BRAF BRF1 BTG1 CASP8AP2 CBL CCDC146 CCDC88A CCND2 CCND3 CDH23 CDK8 CDKN1B CDKN2A CDKN2B CEBPA CELF2 CHD8 CIRSR CLASRP CLCF1 CLTC CNOT1 CNOT3 CNOT6 COL24A1 COL4A2 CPNE2 CREBBP CRLF2 CTCF CTNNB1 CTNND1 DAPK3 DCST1 DGCR2 DHX8 DIP2C DMD DNAH11 DNM2 DNMT3A DOCK2 DOK4 DOT1L DUSP7 ECT2L EED EFEMP1 EHMT1 EIF2AK3 EIF4EBP3 ELOVL4 ENOSF1 EP300 EPHA10 EPHB2 ERBB2 ESRRG ETV6 EYS EZH2 FAT1 FAT3 FBXW7 FDFT1 FGFR2 FGFR3 FICD FLNA FLT3 FOXJ2 FOXN4 GATA2 GATA3 GPSM1 H3-3A HADHA HCLS1 HERC1 HFM1 HOXA9 HPS5 HRAS HS3ST6 HTRA3 IGF1R IGFL1 IKZF1 IKZF2 IL7R INSR IPO9 IRF1 IRS2 IRX4 ITGAM JAK1 JAK2 JAK3 JPH2 KDM6A KDR KIF21B KIF22 KIT KMT2A KNL1 KPNA1 KPNA3 KRAS L3MBTL1 LCK LEF1 LSM4 MAGEC3 MAGI2 MAML3 MAP2K3 MAP2K4 MAP3K11 MAP3K2 MAP3K7 MAPK10 MAPK13 MECP2 MED12 MEF2C MET MKRN1 MLH1 MLLT3 MPL MSH2 MSH3 MSH6 MST1R MTHFS MTOR MYB MYC NAALAD2 NAT10 NAV2 NCAM1 NCK2 NCOA2 NCOR2 NDUFB8 NEK9 NF1 NF2 NFKB2 NINL NKTR NOTCH1 NOTCH2 NOTCH3 NRAS NRG1 NSD2 NT5C1B NT5C2 OBSCN OCA2 OPN1LW OPN5 OR2T12 OR2T2 OXER1 PALM2AKAP2 PAX5 PCDHAC2 PDE1B PDGFRA PDGFRB PEG3 PHF6 PHIP PIK3CA PIK3CD PIK3R1 PIM1 PLEKHO2 PMM2 PMS2 PPP1R13L PRDM2 PRKCG PRKDC PSMB11 PTEN PTK2B PTPN11 PTPN13 PTPN14 PTPN2 PTPN9 PTPRC PTPRE PTPRO PTPRT PUM1 RASGRP2 RB1 RBL2 RELN RET ROCK1 RPH3A RPL10 RPL11 RPL22 RPL5 RSPO1 RUNX1 RYK SAFB2 SART3 SCN9A SECISBP2L SEPSECS SETD2 SF3B1 SF3B2 SH2B3 SHROOM3 SLC45A1 SMARCA4 SMARCC1 SMG8 SOX1 SPRED2 SPRY3 SPRY4 SRSF2 STAT3 STAT5A STAT5B SUZ12 SYT16 TADA2B TAPBPL TBCK TCEA1 TENM2 TET1 TET2 TET3 TIFAB TLR9 TMEM174 TP53 TP73 TRIP13 TRIP6 TRNT1 TSHR TYK2 TYRO3 U2AF1 UNC5D USH2A USP7 USP9X VCPIP1 WT1 WWC1 XIRP2 XPO1 YES1 YY1AP1 ZBP1 ZFP36L1 ZMYM2 ZNHIT6

Column: bcj20173x8.xlsx-Regions-Gene; bcj20173x8.xlsx-GeneList-Gene
Caption: Click here for additional data file
Genes (305): ABCA5 ACP2 ADCY6 AFF1 AKAP3 AKAP8 AKT1 ALK ALOX15B ANK3 ANKHD1 ANKRD11 ANXA11 APC ARMCX4 ASPM ATP6V1B1 ATRN ATXN1 BAG6 BANP BAP1 BCL11B BCLAF1 BCOR BCORL1 BICD2 BIN1 BLM BNC1 BPIFC BRAF BRF1 BTG1 CASP8AP2 CBL CCDC146 CCDC88A CCND2 CCND3 CDH23 CDK8 CDKN1B CDKN2A CDKN2B CEBPA CELF2 CHD8 CIRSR CLASRP CLCF1 CLTC CNOT1 CNOT3 CNOT6 COL24A1 COL4A2 CPNE2 CREBBP CRLF2 CTCF CTNNB1 CTNND1 DAPK3 DCST1 DGCR2 DHX8 DIP2C DMD DNAH11 DNM2 DNMT3A DOCK2 DOK4 DOT1L DUSP7 ECT2L EED EFEMP1 EHMT1 EIF2AK3 EIF4EBP3 ELOVL4 ENOSF1 EP300 EPHA10 EPHB2 ERBB2 ESRRG ETV6 EYS EZH2 FAT1 FAT3 FBXW7 FDFT1 FGFR2 FGFR3 FICD FLNA FLT3 FOXJ2 FOXN4 GATA2 GATA3 GPSM1 HADHA HCLS1 HERC1 HFM1 HOXA9 HPS5 HRAS HS3ST6 HTRA3 IGF1R IGFL1 IKZF1 IKZF2 IL7R INSR IPO9 IRF1 IRS2 IRX4 ITGAM JAK1 JAK2 JAK3 JPH2 KDM6A KDR KIF21B KIF22 KIT KMT2A KNL1 KPNA1 KPNA3 KRAS L3MBTL1 LCK LEF1 LSM4 MAGEC3 MAGI2 MAML3 MAP2K3 MAP2K4 MAP3K11 MAP3K2 MAP3K7 MAPK10 MAPK13 MECP2 MED12 MEF2C MET MKRN1 MLH1 MLLT3 MPL MSH2 MSH3 MSH6 MST1R MTHFS MTOR MYB MYC NAALAD2 NAT10 NAV2 NCAM1 NCK2 NCOA2 NCOR2 NDUFB8 NEK9 NF1 NF2 NFKB2 NINL NKTR NOTCH1 NOTCH2 NOTCH3 NRAS NRG1 NSD2 NT5C1B NT5C2 OBSCN OCA2 OPN1LW OPN5 OR2T12 OR2T2 OXER1 PALM2AKAP2 PAX5 PCDHAC2 PDE1B PDGFRA PDGFRB PEG3 PHF6 PHIP PIK3CA PIK3CD PIK3R1 PIM1 PLEKHO2 PMM2 PMS2 PPP1R13L PRDM2 PRKCG PRKDC PSMB11 PTEN PTK2B PTPN11 PTPN13 PTPN14 PTPN2 PTPN9 PTPRC PTPRE PTPRO PTPRT PUM1 RASGRP2 RB1 RBL2 RELN RET ROCK1 RPH3A RPL10 RPL11 RPL22 RPL5 RSPO1 RUNX1 RYK SAFB2 SART3 SCN9A SECISBP2L SEPSECS SETD2 SF3B1 SF3B2 SH2B3 SHROOM3 SLC45A1 SMARCA4 SMARCC1 SMG8 SOX1 SPRED2 SPRY3 SPRY4 SRSF2 STAT3 STAT5A STAT5B SUZ12 SYT16 TADA2B TAPBPL TBCK TCEA1 TENM2 TET1 TET2 TET3 TIFAB TLR9 TMEM174 TP53 TP73 TRIP13 TRIP6 TRNT1 TSHR TYK2 TYRO3 U2AF1 UNC5D USH2A USP7 USP9X VCPIP1 WT1 WWC1 XIRP2 XPO1 YES1 YY1AP1 ZBP1 ZFP36L1 ZMYM2 ZNHIT6

Column: bcj20173x9.xlsx-MLPA_SALSA_P200-A1_Sequences-Suppl_Tab_3_Sequences_of_the_probes_in_MLPA-SALSA-P200-A1
Caption: Click here for additional data file
Genes (8): AKT1 CNOT3 CNOT6 CTCF MYC PDGFRB PTK2B STAT5B

Column: bcj20173x13.xlsx-clinic-Unnamed_2
Caption: Click here for additional data file
Genes (92): ABCA5 ABL1 ANKHD1 APC ATRN ATXN1 BCL11B BCLAF1 BRF1 C10orf71 CASP8AP2 CBL CCND3 CDH23 CDKN1B CDKN2A CDKN2B CHD8 CLTC CNOT3 CNOT6 COL4A2 CTCF DHX8 DIP2C DMD DNAH11 DNM2 ECT2L EIF4EBP3 ELOVL4 EP300 ETV6 EYS EZH2 FAT1 FAT3 FBXW7 HOXA9 IKZF1 IL7R IRF1 IRS2 JAK2 JAK3 KDM6A KRAS LEF1 MAML3 MAP2K4 MAP3K7 MAPK13 MED12 MLLT3 MSH6 MTNAP1 MYB MYC NOTCH1 NRAS NSD2 NT5C2 OBSCN PAX5 PCDHAC2 PDGFRB PEG3 PHF6 PHIP PMS2 PPP1R13L PTEN PTPN2 PTPRO RB1 RPL10 RUNX1 SMARCA4 SMG8 SOX1 SPRY4 SRSF2 STAT3 STAT5A STAT5B SUZ12 TIFAB TP53 USH2A USP7 WT1 XIRP2

Column: bcj20173x11.xlsx-SNVsInDelsCalled_in214Pts-Unnamed_2
Caption: Click here for additional data file
Genes (257): ABCA5 ADCY6 AFF1 AKAP3 AKAP8 AKT1 ALK ANK3 ANKRD11 ANXA11 APC ARMCX4 ASPM ATP6V1B1 ATRN ATXN1 BAG6 BANP BCL11B BCLAF1 BCOR BICD2 BIN1 BLM BNC1 BPIFC BRAF BRF1 BTG1 C10orf71 CASP8AP2 CBL CCDC146 CCDC88A CCND3 CDH23 CDKN1B CDKN2A CDKN2B CELF2 CHD8 CIRSR CLASRP CLCF1 CLTC CNOT1 CNOT3 CNOT6 COL24A1 COL4A2 CPNE2 CREBBP CTCF CTNNB1 CTNND1 DCST1 DGCR2 DHX8 DIP2C DMD DNAH11 DNM2 DNMT3A DOCK2 DOK4 DOT1L DUSP7 ECT2L EED EHMT1 EIF2AK3 ENOSF1 EP300 EPHA10 EPHB2 ERBB2 ESRRG ETV6 EYS EZH2 FAT1 FAT3 FBXW7 FDFT1 FGFR2 FGFR3 FICD FLT3 FOXN4 GATA3 GPSM1 H3-3A HADHA HCLS1 HERC1 HFM1 HOXA9 HPS5 HS3ST6 IGF1R IKZF1 IKZF2 IL7R INSR IPO9 IRF1 IRS2 IRX4 ITGAM JAK1 JAK3 KDM6A KDR KIF22 KIT KNL1 KPNA1 KRAS L3MBTL1 LEF1 MAGEC3 MAGI2 MAML3 MAP2K3 MAP2K4 MAP3K11 MAP3K2 MAP3K7 MAPK13 MED12 MET MICOS13 MLH1 MPL MSH2 MSH3 MSH6 MST1R MTHFS MTNAP1 MTOR MYB MYC NAT10 NAV2 NCK2 NCOA2 NCOR2 NEK9 NF1 NF2 NINL NKTR NOTCH1 NOTCH2 NOTCH3 NRAS NRG1 NSD2 NT5C1B NT5C2 OBSCN OCA2 OPN1LW OPN5 OR2T12 OXER1 PALM2AKAP2 PAX5 PCDHAC2 PDGFRA PDGFRB PEG3 PHF6 PHIP PIK3CA PIK3CD PIK3R1 PMM2 PMS2 PPP1R13L PRDM2 PRKCG PSMB11 PTEN PTK2B PTPN11 PTPN13 PTPN14 PTPN2 PTPRC PTPRE PTPRO PTPRT PUM1 RASGRP2 RB1 RBL2 RELN RET ROCK1 RPH3A RPL10 RPL11 RPL22 RPL5 RSPO1 RUNX1 SAFB2 SART3 SCN9A SECISBP2L SETD2 SH2B3 SHROOM3 SLC45A1 SMARCA4 SMARCC1 SMG8 SOX1 SPRED2 SPRY4 STAT3 STAT5A STAT5B SUZ12 SYT16 TADA2B TAPBPL TBCK TET1 TET2 TET3 TLR9 TMEM174 TP53 TP73 TRIP13 TRIP6 TRNT1 TSHR TYK2 TYRO3 U2AF1 UNC5D USH2A USP7 USP9X WT1 WWC1 XIRP2 XPO1 YES1 YY1AP1 ZBP1 ZFP36L1 ZMYM2
